Gene lists read by software from the paper's tables and supplementary files (Rummagene). Names were converted to human gene symbols, whatever the organism studied; row order is not kept.

Genes (6): DLD IDH3A UQCRC1 SDHA UQCRH HSPA9
Column: main.nxml--Symbol_ID
Caption: complex E3 subunit (DLDH), succinate dehydrogenase subunit (SDHA) and cytochrome b-c complex (ETC component) (**Table 1**)  Sesn2 associated protein in response to I/R stress in young-WT and aged-WT heartp-valueDLDHQCR1AT2A2SDHAQCR6IDH3AGRP75

Paper: PMC7734306
